Paper: PMC8895580
Gene lists read by software from the paper's tables and supplementary files (Rummagene). Names were converted to human gene symbols, whatever the organism studied; row order is not kept.

Column: 12935_2022_2522_MOESM4_ESM.docx-0-Gene
Caption: qRT–PCR analysis following the manufacturer’s instructions. All primer sequences are listed in Additional file **4**  Additional file 4: Table S2. Sequences of primers and targets for siRNA
Genes (6): ATG5 CARM1 MAP1LC3B MITF TFE3 TFEB
